Source: Rummagene, which extracts columns of genes from supplementary tables. Genes are given as human symbols even where the study used another organism, and not in the table's order.

Genes (83): ADGRG7, ADPRH, ALG11, ANKRD45, AP1M1, AQP10, ARHGEF11, ARMC1, ATP6V1B2, BEST3, CASP7, CCT2, CHST3, CLCN2, CLCN3, DNAJB9, DOC2A, DOC2B, EFNA3, EIF4ENIF1, F13A1, GABPA, GAK, GIMAP7, GPX8, HAAO, HDHD3, HS3ST1, HYAL2, INPP5B, KCNA5, KIF22, KISS1R, KLC2, KLHL11, LGR5, LIN28A, LONP2, LRRC20, LRRC8A, M6PR, MAP7, MCIDAS, MMP13, MMP20, MTFR2, MTRF1L, MYADM, MYRFL, NKX3-2, NODAL, NTPCR, PALD1, PARVB, PATZ1, PCGF6, PEA15, PELO, PINK1, PITPNA, PIWIL2, PPA1, PPIL1, PRKCA, PSAT1, PUS7L, RAB28, RAPGEF3, REC8, RNF122, RPL29, SEC31A, SIPA1L2, SPOCK2, STPG4, STRIP1, SUSD1, TLCD3B, TMEM121, TMEM229B, TNNT2, VRK2, ZNF503
Column: 41598_2019_42988_MOESM7_ESM.xlsx-Gene_list-Genes
Caption: S7

Paper: PMC6482192
